Source: Rummagene, which extracts columns of genes from supplementary tables. Genes are given as human symbols even where the study used another organism, and not in the table's order.

Genes (7): P2RX4, P2RX7, TRPV1, SCN9A, P2RX3, TRPA1, KCNH1
Column: fphar-10-00606.nxml--Target
Caption: already developed mAbs against ion channels and their prospective therapeutic applications is included in **Table 2**  Summarizing data on the developed mAbs against ion channels and their therapeutic potentialL- and N-type calcium channelOrai1TRPA1TRPV1Connexin 43P2X3P2X4P2X7Kv10.1NMDA receptorNav1.7

Paper: PMC6561378
